Source: Rummagene, which extracts columns of genes from supplementary tables. Genes are given as human symbols even where the study used another organism, and not in the table's order.

Genes (51): ACOT9, ACP2, ACTR1A, ADCY7, ALDOA, ANKRD27, ANXA11, ARAP1, ARHGAP27, ARHGAP30, ARL5B, ARPC1B, ARPC2, ARPC4, ATP6V0A1, AUH, B3GALT4, BCKDHB, BEST1, BIN2, BLOC1S1, BLOC1S2, BST2, C1orf56, C6orf47, CALHM2, CALM1, CAP1, CAPNS1, CAPZB, CASP6, CBR1, CCL3, CCND3, CD300A, CD300LF, CDADC1, CDC42SE1, CDH23, CDK14, CDK5, CFL1, CHMP2A, CHMP4B, CHST7, CLTA, CORO1A, MISO1, TIGAR, UQCC6, VSIR
Column: jcav10p4707s1.xlsx-network_in_blue_module-fromNode
Caption: Table S1  Click here for additional data file

Genes (323): ABI3, ACP2, ACTR1A, ADCY7, ADGRE1, AFG1L, ALDOA, ANKRD27, ANXA11, ARAP1, ARHGAP27, ARHGAP30, ARL5B, ARPC1B, ARPC2, ARPC4, ATP6V0A1, AUH, B3GALT4, BAK1, BCKDHB, BEST1, BIN2, BLOC1S1, BLOC1S2, BST2, C1orf56, C6orf47, CALHM2, CALM1, CAP1, CAPNS1, CAPZB, CASP6, CBR1, CCL3, CCND3, CD300A, CD300LF, CD4, CDADC1, CDC42SE1, CDH23, CDK14, CDK5, CEBPB, CEP41, CERS6, CFL1, CHLSN, CHMP2A, CHMP4B, CHST7, CLTA, CORO1A, CRIP1, CSK, CSNK1G1, CSRP1, CSTB, CTSD, CTSL, CUEDC1, CYTH1, CYTH4, DBNL, DCTN2, DEDD2, DHRS4, DHRS4L2, DIMT1, DNAAF2, DNAJB12, DNASE1L1, DNMT3A, DNTTIP1, DOK2, EEF1AKMT3, EFHD2, EHBP1L1, EIF4E2, EMP3, ESRRA, FAM133B, FAM50A, FFAR2, FGR, FKBP7, FLII, FLOT1, FLOT2, FTH1, FUCA1, G6PD, GALNT1, GFPT1, GGT1, GKAP1, GLTP, GMCL1, GNGT2, GPBAR1, GPR132, GPSM2, GPSM3, GPX1, HCK, HCLS1, HLA-E, HNMT, HNRNPA3, HS1BP3, HSPA6, HTATIP2, HTR7, IER5, IFI27L2, IFI30, IFT122, IFT56, IGF2R, IL12RB1, ILK, IQSEC1, ITGAL, ITGAM, ITGAX, ITGB2, ITGB7, ITPK1, JADE1, JOSD2, JUNB, KCNE1, KCNH3, KCNMB1, KCNQ1, KCNQ5, KDM5B, KDSR, KLF13, KLF2, KLHL2, LAPTM5, LARP1, LARP1B, LFNG, LGALS1, LGALS9, LILRB4, LIMK1, LIN52, LIPA, LMNA, LPCAT1, LRP10, LSM10, LST1, LYN, MAP3K6, MAPK3, MAPK7, MAPKAPK5, MCOLN1, MFSD2A, MIEN1, MISO1, MKRN2, MNAT1, MOB3A, MPP7, MSN, MTMR14, MTMR4, MTX1, MVP, MYB, MYH9, MYL6, MYO1G, MYO7A, NADK2, NECAP2, NEDD9, NFYA, NGLY1, NIBAN2, NR1I3, OAZ1, OCEL1, OSGIN1, PAK1, PCNX4, PDCD5, PDE4A, PEA15, PELI3, PHETA1, PIK3R2, PIK3R5, PKM, PLA2G15, PLAGL1, PLBD2, PLEC, PLEKHM1, PLPP5, PLXNB2, PMM1, POLD4, POLR3G, POR, PPARD, PPM1M, PPP1CA, PPP1R18, PPP1R9B, PRDX5, PREX1, PRKCD, PRKRA, PSMB10, PTPN6, PTPN9, PTPRO, PYCARD, QSOX2, RAB24, RAB29, RAB3D, RAB5C, RARA, RARG, RASGRP4, RCN2, RDH5, RHBDF2, RINL, RIPK3, RIPOR2, RNF19B, RNPEP, RNPEPL1, RPS6KA1, RRAS, S100A4, S100A6, SASH3, SAXO6, SCAMP2, SCCPDH, SCMH1, SEC31A, SELENOW, SELPLG, SERTAD1, SFXN3, SGMS2, SH2B3, SH3BGRL3, SH3BP2, SH3TC1, SHISA4, SHISA5, SIDT2, SIRT2, SLC16A3, SLC35E4, SLC39A1, SLC43A2, SLC67A1, SMAP2, SMC5, SNN, SNX11, SORT1, SPATA7, SPRYD3, SRGAP2, STAT6, STK10, STK26, STK32C, TADA3, TAGLN2, TASP1, TCEAL1, TCERG1, TFE3, TFEB, TIGAR, TINF2, TLN1, TM7SF3, TMEM181, TNS3, TOMM40L, TPD52L2, TRIM24, TRIM8, TSPO, TUBGCP3, TWF2, UBXN11, UCP2, UNC119, UNC93B1, UPP1, UQCC6, URI1, VDR, VIM, VPS25, VPS37C, VSIR, WAS, WDSUB1, YPEL1, ZBED4, ZBTB47, ZNF385A, ZRANB3, ZSCAN31
Column: jcav10p4707s1.xlsx-network_in_blue_module-toNode
Caption: Table S1  Click here for additional data file

Genes (27): ACTR1A, ADCY7, ANKRD27, ANXA11, ARAP1, ARHGAP27, ARHGAP30, ARL5B, AUH, BEST1, BIN2, BLOC1S1, BLOC1S2, BST2, CAP1, CAPZB, CBR1, CCND3, CD300A, CD300LF, CDC42SE1, CDH23, CDK14, CFL1, CLTA, TIGAR, VSIR
Column: jcav10p4707.nxml--Variable
Caption: which included LOC646762 and 28 mRNAs (Fig. 5C). Furthermore, five hub genes containing LOC646762, CCND**3**  Univariate and multivariate Cox regression analysis of LOC646762 and the co-expressed mRNAs in adult AML patients (n= 167)βCCND3CBR1ACTR1ABLOC1S2ADCY7C10orf54CDH23CD97BLOC1S1CD300LFARAP1LOC646762CD300AANXA11BST2CAPZBBEST1CDK14CDC42SE1CAP1C12orf5ARHGAP27AUHCLTABIN2ARHGAP30ANKRD27ARL5BCFL1

Paper: PMC6746144
